Paper: PMC12863305
Gene lists read by software from the paper's tables and supplementary files (Rummagene). Names were converted to human gene symbols, whatever the organism studied; row order is not kept.

Column: develop-153-205065-TableS4.xlsx-Sheet_1-pathway_name
Genes (33): AGRN APP BMP10 CALCR CHDH EGF ENTPD1 EPO ESAM F11R FN1 GRN IGF1 IL16 LTA MIF MPZ NAMPT NCAM1 NGF NPR1 NPR2 PECAM1 PTN PVR RNASE2 SEMA3B SEMA3F THBS1 TIGIT TNF VEGFA VWF

Column: develop-153-205065-TableS5.xlsx-Sheet_1-pathway_name
Genes (37): AGRN APP BMP10 CALCR CD34 CD48 CHDH EGF ENTPD1 EPO ESAM F11R FN1 GRN IGF1 IL16 LTA MIF MPZ NAMPT NCAM1 NGF NPR1 NPR2 PECAM1 PTN PVR RNASE2 SELE SEMA3B SEMA3F THBS1 THY1 TIGIT TNF VEGFA VWF

Column: develop-153-205065-TableS6.xlsx-Sheet_1-pathway_name
Genes (31): AGRN APP CALCR CHDH CSF3 EGF ENTPD1 EPO ESAM F11R FN1 GRN IGF1 IL16 LTA NAMPT NCAM1 NGF NPR1 NPR2 PECAM1 PTN PVR RNASE2 SEMA3B SEMA3F THBS1 TIGIT TNF VEGFA VWF

Column: develop-153-205065-TableS7.xlsx-Sheet_1-pathway_name
Genes (33): AGRN APP CALCR CHDH EGF ENTPD1 EPO ESAM F11R FN1 GRN IGF1 IL16 LTA MIF MPZ NAMPT NCAM1 NGF NPR1 NPR2 PECAM1 PTN PVR RNASE2 SEMA3B SEMA3F THBS1 THY1 TIGIT TNF VEGFA VWF
